Gene lists read by software from the paper's tables and supplementary files (Rummagene). Names were converted to human gene symbols, whatever the organism studied; row order is not kept.

Genes (6): NSUN7, NSUN2, NSUN3, NSUN6, NSUN4, NSUN5
Column: cells-14-01609.nxml-Table_2-Protein_Name

Paper: PMC12564306
